Paper: PMC11745627
Gene lists read by software from the paper's tables and supplementary files (Rummagene). Names were converted to human gene symbols, whatever the organism studied; row order is not kept.

Column: js9-111-0302.nxml-Table_1-Protein; js9-111-0302.nxml-Table_2-Protein
Genes (7): GCKR, FGFR4, OLFM1, FUT3, KLB, FUT5, FKBP4
